Paper: PMC10688987
Source: Rummagene, which extracts columns of genes from supplementary tables. Genes are given as human symbols even where the study used another organism, and not in the table's order.

Column: jci-133-163464-s149.xlsx-Sheet1-Unnamed_2
Genes (87): ERI3, CILP2, C5, C3orf80, SLC35C1, RIBC1, UBR4, SNN, BNIP3, SLC66A1, PXN, SYPL1, SLC14A2, MT2A, RFT1, DNASE1L2, NIBAN1, G6PC1, CD37, EFNB2, THAP6, SLC35H1, FLT4, TESC, HMBS, RHD, SLC8A1, FBN3, ATP2B2, HEATR1, ARHGEF33, ADRB1, COPRS, IARS1, TMEM222, CD300A, TEKT2, QTRT1, AKAP9, RHCE, ZNF655, LSAMP, LHCGR, TMTC3, ARHGAP42, ITGAV, MECP2, ARHGAP44, KIF20A, TOX3, PANK4, ARHGAP1, ATP2B3, OSBPL10, RASL10B, CD93, CERS5, LHFPL4, KANK4, LRCH4, IL13RA2, CNBD2, KSR2, BOLA3, IDS, MMP16, ATP5IF1, DGKH, DMRT2, ATP6V0C, DLX4, PRMT8, MDN1, PCBP1, CATSPERE, COL15A1, PARN, HYDIN, PRKCA, TLX2, AFF4, DUSP29, SPATC1, TSC2, UCKL1, BUD23, KDM3A
